Paper: PMC10673929
Gene lists read by software from the paper's tables and supplementary files (Rummagene). Names were converted to human gene symbols, whatever the organism studied; row order is not kept.

Column: 41467_2023_43549_MOESM6_ESM.xlsx-AMR_Category_Abbreviations-Abbreviation
Caption: in each pangenome through direct annotation of alleles by RGI v5.2.0 with CARD ontology v**3**  Supplementary Data 3
Genes (6): CAT, DHFR, DHPS, HSD11B2, TCOF1, AARS1
